Paper: PMC11226445
Source: Rummagene, which extracts columns of genes from supplementary tables. Genes are given as human symbols even where the study used another organism, and not in the table's order.

Column: 41467_2024_49921_MOESM1_ESM.pdf-0-PROCA1
Genes (5): PRSS53 RABEPK RAB5C PSRC1 PRSS36

Column: 41467_2024_49921_MOESM1_ESM.pdf-4-OBFC1_HDLCNRBF2_HDLC_nonHDLC_CAD
Genes (10): FKRP IL6R GPSM2 DHX38 CCDC157 GPX1 BCAR1 COA8 COL21A1 INKA1

Column: 41467_2024_49921_MOESM1_ESM.pdf-4-MTFP1
Genes (12): ACYP1 FER KLHDC8B LRP1 CCDC157 IL6R GPSM2 BCAR1 EML1 GPX1 CHRNA5 CAMK2G

Column: 41467_2024_49921_MOESM1_ESM.pdf-5-SCARB1_1
Genes (16): RPS6KL1 NICN1 RNF215 CELF1 PCSK7 HEATR6 CHRNA5 CELSR2 CCDC116 CCDC157 MLH3 KIF5A STN1 CASTOR1 EPOR DALRD3

Column: 41467_2024_49921_MOESM1_ESM.pdf-6-Unnamed_0
Genes (18): NOC3L KIF5A CELF1 COA8 CCDC157 DHX58 CELSR2 ATXN7L2 SCARB1 SIDT2 THBS2 ACP2 BCAR1 LDLR EPOR DAB2IP MST1 MIA3

Column: 41467_2024_49921_MOESM1_ESM.pdf-6-ZBTB38
Genes (23): NICN1 CCDC157 PRKD2 CHRNA5 KIF5A EIF2B2 STN1 TCTA DALRD3 CELSR2 BCAR1 EPOR CELF1 HEATR6 ATXN7L2 RNF215 CASTOR1 SCARB1 MLH3 RPS6KL1 LRP1 CCDC116 ACP2

Column: 41467_2024_49921_MOESM1_ESM.pdf-7-GATSL3
Genes (25): KCTD9 STN1 LDLR IQCH RPRD2 LIPA L3HYPDH GPX1 PSRC1 NOC3L PSMC3 NICN1 MYNN PRKD2 LOXL1 NEK9 RNF215 IL6R PCSK7 HYKK LPA PREX1 HMGCR PSMA4 PLTP

Column: 41467_2024_49921_MOESM1_ESM.pdf-8-ATG13
Genes (16): CDK6 RTL10 CELSR2 CADM4 CCDC157 EIF2B2 IL6R FAM229B GPX1 DHX58 CETP DOT1L CHRNA5 CD40 MINDY2 DAB2IP

Column: 41467_2024_49921_MOESM5_ESM.xlsx-Sheet1-Unnamed_11; 41467_2024_49921_MOESM6_ESM.xlsx-Sheet1-Unnamed_3
Genes (88): MRPS21 LIPC PLG SPC24 MCF2L SARS1 CELSR2 GALNT2 TSPAN14 JAG1 OSM ADAMTS7 ZNF335 ERG LOXL1 ZFHX3 IL6R LIPA ACP2 JMJD1C IL38 VMP1 CFDP1 PRKD2 COL4A2 VCAN PCSK9 CETP STN1 MYBPHL ZPR1 HLX LPA DAB2IP LPIN3 PSRC1 NUCB2 APOC1 PCSK7 INHBE CDKN2A FST WWP2 TRIB1 SIK3 COL21A1 PLTP HYKK TBC1D10A SLC44A2 PINX1 APOE MINDY2 TERT CMIP APOB APOA5 NECTIN2 LDLR TGFB2 TDRD15 KANK2 BUD13 HMGCR NUFIP2 PLCE1 BSN ZNRF3 SMARCA4 TMED1 ZFPM1 DNM2 SEMA7A HERPUD1 PCIF1 TOMM40 ADAMTS10 MAP2K5 SCARB1 DHX38 ZHX3 SLC22A3 LPL ADAMTS8 PKD1L3 FAP DNM3 SLC22A2

Column: 41467_2024_49921_MOESM6_ESM.xlsx-Sheet1-Unnamed_18
Genes (40): ADAMTS8 ZFPM1 LIPA BUD13 MRPS21 APOE VMP1 CELSR2 CMIP DNM3 SEMA7A ZFHX3 IL38 SLC22A2 NUFIP2 CDKN2A DAB2IP INHBE PINX1 SCARB1 PLTP NECTIN2 ZNRF3 JMJD1C MYBPHL PRKD2 COL4A2 TRIB1 LPL BSN ZHX3 LDLR SLC22A3 TOMM40 PLG CETP LPA PCSK9 GALNT2 PKD1L3

Column: 41467_2024_49921_MOESM11_ESM.xlsx-Figure_3A-Unnamed_2
Genes (36): TRIB1 INHBE SEMA7A MRPS21 LPL LIPA CETP LPA PRKD2 ZFPM1 DNM3 PKD1L3 NECTIN2 MYBPHL APOE CMIP PLG ZFHX3 SLC22A2 ADAMTS8 GALNT2 NUFIP2 VMP1 IL38 DAB2IP LDLR CDKN2A TOMM40 PCSK9 CELSR2 ZNRF3 BUD13 SLC22A3 BSN PLTP ZHX3

Column: 41467_2024_49921_MOESM11_ESM.xlsx-Figure_S4-Unnamed_2
Genes (109): PLEKHJ1 ATXN7L2 PHLPP2 NBEAL1 ASAP3 PRSS53 PROCA1 L3MBTL3 CYP27A1 FAM229B NINL KLC1 GNMT THOP1 FRK ILRUN PCMTD2 DNTTIP1 PREX1 RAB5C CCDC157 VKORC1 COA8 OPRL1 COL21A1 APEH ZNF664 DIPK1A GALK1 DHX58 USP37 GFPT1 FCGRT CEP68 MPI SCARB1 ABHD12 RMC1 BCKDK TCEA2 PRSS36 ENTPD6 PABPC4 ZNF668 CELSR2 PRKD2 RBM6 TOM1 NOC3L MRAS IL6R AMH PSRC1 FLACC1 MINDY2 RABEPK TLCD1 FADS3 XRCC3 NEK9 MKRN2 ACHE ICA1L KAT8 BMP8A CEP250 TRIM65 TARS2 GRINA CDK2AP1 DHX38 SLC35D4 SPTY2D1 RGS19 CCDC92 RNF215 TUBE1 SREBF1 DAB2IP MFAP2 STX1B C10orf88 INO80E ZNHIT3 MACO1 EVI5 STN1 FKRP CDC25A RNF123 WWP2 SGTA LMOD1 ZNF589 OMG CSK RPS6KL1 POLK NME6 TOM1L2 HSD3B7 GBA2 RASIP1 GAB2 FAM117B DMTN MLXIPL LRP1 NT5DC1

Column: 41467_2024_49921_MOESM11_ESM.xlsx-Figure_S8A-Unnamed_2
Genes (20): ZBTB38 UBE2L3 NBEAL1 CCDC157 CELSR2 HMGCR CETP DPF3 SORT1 FAM117B LRP1 LIPA RNF215 CCDC116 PRKD2 LPA SF3A1 PSRC1 IL6R TARS2

Column: 41467_2024_49921_MOESM11_ESM.xlsx-Figure_S8B-Unnamed_2
Genes (83): CAMK2G KLHDC8B TDRD10 HEATR6 PLTP NOC3L INKA1 TCTA STN1 EML1 MIA3 USP4 NEK9 ADAMTSL4 COL21A1 RPS6KB1 ZBTB38 SLC68A1 SCARB1 SIDT2 THBS2 GPX1 P4HTM RPRD2 EIF2B2 MTFP1 QRICH1 DALRD3 NICN1 DHX38 TARS2 NUP160 FER USP15 LDAH MAP2K5 GPSM2 ZNF827 DHX58 PCSK7 TMEM170A ACP2 BCAR1 ZFYVE21 PSMC3 MLH3 UBL7 PREX1 PRKD2 MST1 PSRC1 CCDC116 ILRUN NLRC5 RNF215 RPS6KL1 ACYP1 RHBDD1 CHRNA5 KIF5A DAB2IP SLC44A2 CD40 CELF1 LRP1 RBMS2 COA8 IL6R CSTPP1 CASTOR1 FAM222B AMT NEURL2 CCDC157 CELSR2 NRBF2 FKRP ATXN7L2 KLC1 SLC22A3 APEH LDLR EPOR

Column: 41467_2024_49921_MOESM11_ESM.xlsx-Figure_S8C-Unnamed_2
Genes (5): PRKD2 RNF215 CELSR2 LRP1 CCDC157

Column: 41467_2024_49921_MOESM11_ESM.xlsx-Figure_S9C-Unnamed_2
Genes (436): PCSK9 AMBRA1 DHX38 MFSD6 MLH3 EML1 IST1 TUBD1 WFDC13 SHKBP1 CDKN2B HS1BP3 PIGC LOXL1 TBC1D10A EPPIN-WFDC6 TBC1D12 ZSWIM3 DACT3 CDK13 SPINT4 WFDC6 PLG ERG C3orf62 NRBF2 CELF1 MIA3 SENP8 FKRP CKAP5 TBC1D21 NEK9 TNFSF12 JSRP1 TMEM170A DALRD3 RHBDD1 RAB44 IHO1 CSTPP1 SRRM5 HARBI1 WFDC8 ABHD16B EPPIN AP1M2 HMGCR AGPAT4 PSMC3 RRP15 CCDC116 SLC39A13 RHOA TCTA TPD52L2 TSPAN14 TDRD10 CRADD SDR9C7 RPS13 ZSWIM8 IP6K1 PDGFRA CTSA GSN L3HYPDH CERT1 NUP160 USP15 MASP1 ECM1 ZBTB46 C5 ANKRD31 CHRNB2 PRKAR2A MDK ADH1C SEMA7A GRAMD2A PGF CFDP1 CDKN1A PTRH2 CA14 LPA MST1 CARM1 AP1G1 RPS6KL1 CHRM4 RDX PRKD2 HEATR6 RNF123 LAMB2 AQP11 TGFBR3 FER RBMS2 NUFIP2 KCNJ11 CSK RNFT1 SIDT2 UBE2C MFAP2 USP3 STOM TNFSF12-TNFSF13 DNM3 SCYL1 ST3GAL6 ATXN7L2 SPSB1 PID1 CTSH MYO1A SCARB1 FYN LRP4 IL1RN PCIF1 LRRC31 CARF SMAD3 APOE C19orf38 GCNT4 PLTP NFKB1 MAP3K4 FAP STAT6 STRN4 NPR2 REEP3 IL38 C1orf54 SMARCA4 EPOR THBS2 ILF3 HDAC7 TTLL5 TXNRD2 ACTRT3 GPSM2 HERPUD1 CAMK2G DOT1L GCA ADAR DAAM1 KANK2 JAG1 LTBP4 NBEAL1 ADAMTSL4 AMT TRIB1 MPLKIP CH25H SLC22A1 PINLYP MCL1 BCAM MRC2 CYP1A2 COL21A1 RAPGEF3 PEAK3 RBBP8 ATXN1L MINDY2 ZNF408 MRPS21 P4HTM PHF19 ZNF821 APOC4 ACYP1 MMP9 TGFB3 PRDM6 PARP6 TSLIG2 INHBA JKAMP CADM4 MORF4L1 CLTC FST CRISPLD2 NEMP1 TMED1 CLU CELSR2 ZFYVE21 CDKN2A ELAC1 UBE2L3 KLC1 BCAR1 LHFPL2 CLPTM1 STN1 OSM SLC48A1 GALK2 UBL7 TMED10 WFDC10B WDR12 TRAF1 ZC2HC1C COA8 NICN1 APEH IL36B NOC3L VDR CIMIP7 TGFB2 NAB2 TCF7L2 SMYD2 TOMM40 MMP10 PRXL2A VEGFA APOC2 RTL10 NT5DC1 ILRUN CYP1A1 DNTTIP1 CD68 MADD PKM RNF215 TAC3 SIK3 CHRNA5 ZNF827 MMP3 SF3A2 MYBPHL ZNF576 LIPA MCF2L CHRNB4 LRP1 PLCE1 TAT SH3RF3 RABEPK LRRC34 EPHX2 ADAM10 BSN TARS2 PLAUR POFUT4 ADAMTS7 MTFP1 DHX58 TLK2 SCAMP1 NECTIN2 DNM2 SOX7 PRPF3 LIF LAMA4 APOA1 FAM133B C1orf105 RAPSN NCOA5 AMH NEURL2 HYKK RPS6KB1 CIART LRRIQ4 DAB2IP PSRC1 MEPE CYP2C8 PINX1 CMIP MMP12 COL4A2 SHE SEC14L2 SPC24 ABCC8 DHODH SLC12A5 CYP46A1 QRICH1 FBN1 HP DDB2 CDCA2 SNX21 HHIPL1 ADAMTSL2 IQCH RIC8A DHX40 ZSWIM1 IGF2R PREX1 CHRNA3 ARHGAP1 CDK6 SPTBN4 UBE2Q1 CD40 POLK SUGCT MYBPC3 LPL IFIH1 ACP2 KDM4B NR1H3 IRGQ SLC22A3 WFDC11 H6PD PAFAH1B2 BUD13 KCTD9 ATG13 ZBTB38 INKA1 KIF5A ADAMTS15 MMP13 ACKR5 APOC3 IL36RN EIF2B2 DGKZ DPF3 SPATA25 CELF6 UBC PCSK7 WWP2 OAZ1 LDAH SLC25A20 SHBG PSMA4 TGFBRAP1 CETP JMJD1C HLX TNFSF13 GOLGA6B SUPT6H FAM229B APH1A SLC22A2 LDLR WFDC9 RPRD2 USP24 CPOX NUCB2 TAGLN APOA5 NFAT5 APOB CLEC18A GPR135 ZNF335 DAG1 NLRC5 VMP1 SF3A1 ZHX3 NDST2 FAM117B USP4 FAM163B TNNC2 ZBTB39 MAP2K5 SOX6 RORA ZNF428 GPX1 TUBE1 PKD1L3 TERT SPI1 ZNF365 IREB2 CHCHD1 MMP1 FAM222B KLHDC8B SPP1 WFDC3 CCN6 PLEKHJ1 ZPR1 SORT1 GDF7 PLAU CASTOR1 CHST6 F2 APOA4 AAGAB IL6R SLC44A2 AMIGO3 MYNN ANTXR1 APOC1 RDH16 ADAMTS8 NCR3LG1 IBSP ACOT8 SLC68A1 CCDC157 AP3D1 SLC12A3

Column: 41467_2024_49921_MOESM11_ESM.xlsx-Figure_S9D-Unnamed_2
Genes (69): TMEM170A NEK9 AMT RNF215 DAB2IP ACYP1 SLC44A2 PLTP RPRD2 CETP SCARB1 CCDC157 TUBE1 CD40 CASTOR1 LPA RTL10 L3HYPDH STAT6 SLC22A3 IL6R ZBTB38 NOC3L LDLR SHE CDK6 PSRC1 MYNN TDRD10 EIF2B2 FAM229B CELSR2 USP4 DOT1L HMGCR STN1 SPP1 PSMA4 TCTA CADM4 RPS6KB1 PRKD2 DHX58 LIPA TRAF1 MLH3 MINDY2 PSMC3 LRP1 PREX1 THBS2 AMH APEH HYKK MRC2 GPX1 PLEKHJ1 ADAMTS7 PCSK7 SF3A1 LOXL1 CHRNA5 KCTD9 COL21A1 IQCH ATG13 CMIP TARS2 NICN1

Column: 41467_2024_49921_MOESM11_ESM.xlsx-Figure_S10C-edges-Unnamed_2; 41467_2024_49921_MOESM11_ESM.xlsx-Figure_S10C-vertices-Interactions_among_the_genes_from_the_8_enriched_pathways_in_KEGG_enrichment_analysis
Genes (66): PCSK9 UBC NFKB1 ACP2 MMP3 MMP9 APOE APOA1 SMAD3 LIF LDLR MMP1 PLTP IBSP THBS2 IL1RN LAMA4 IL36B CYP2C8 IL36RN SORT1 TGFB3 EPOR CDKN2B LIPA CLTC CD68 FBN1 CYP1A1 LAMB2 APOB APOC2 TNFSF13 NR1H3 LPL IGF2R APOA5 CTSH AP3D1 CAMK2G RHOA IL6R APOA4 APOC3 INHBA AP1G1 TNFSF12 AMH FST IL38 LPA SCARB1 APOC1 OSM MEPE LRP1 CTSA SPP1 RPS6KB1 DAG1 AP1M2 COL4A2 CD40 TGFB2 CETP GDF7

Column: 41467_2024_49921_MOESM11_ESM.xlsx-Figure_S-Unnamed_2
Genes (38): SCARB1 APOA1 APOB APOC3 PCSK9 APOH APOA2 LRP1 LIPG LPA LDLR CYP27A1 ANGPTL4 PLTP APOA4 LPL LIPC STARD3 LIPA APOC2 LDLRAP1 ANGPTL3 ABCA1 SORT1 ABCB11 ABCG8 APOC1 APOE ABCG5 CETP CYP7A1 MYLIP NPC1 NPC2 CIDEB LCAT CD36 LRPAP1
